Paper: PMC8025193
Gene lists read by software from the paper's tables and supplementary files (Rummagene). Names were converted to human gene symbols, whatever the organism studied; row order is not kept.

Column: mmc2.docx-0-Gene
Caption: Multimedia component 2S table 2: There are 59 DEGs shown to significantly predict poor overall survival of HNSCC
Genes (58): LILRA4, P2RY14, TMEM273, GIMAP6, SELL, STAB1, KCNA3, ADAMDEC1, CD4, ZNF366, WDFY4, CLEC4E, IL2RA, CMKLR1, FLI1, SIGLEC12, PIK3R5, RSPO1, PLXNC1, GIMAP5, CYSLTR1, GIMAP4, IL10, NTRK1, NRROS, FGL2, CD28, EVI2A, COL6A6, PIK3CG, RCSD1, GPR65, CD180, CLEC4D, CCR4, MS4A2, ARHGEF6, SLC13A4, PRKCB, SIGLEC14, CCR2, SPDYC, SPN, PLA2G2D, CCR8, XIRP1, P2RY8, WIPF1, TIFAB, LILRA2, NCKAP1L, IL10RA, CTSG, GPR34, TNFSF8, MPEG1, CSF3R, P2RY10
